Paper: PMC8252845 (part 29 of 57)
Gene lists read by software from the paper's tables and supplementary files (Rummagene). Names were converted to human gene symbols, whatever the organism studied; row order is not kept.

Column: mmc5.xlsx-TotalGO-Unnamed_194
Caption: Multimedia component 5
Genes (318): JUN, SMARCC1, KLB, RAD21, PRKAA1, GNA13, ACTG1, CDC42, DAXX, CCRL2, NSD3, SNX19, FOXO1, ELF4, BCL2L11, TRAF4, CASR, GSK3B, AKT1, TAF5L, CSF1R, HSF2, CTNNBIP1, PKIA, PTGS2, ADCY6, STAT5A, SH3GL2, NTRK3, LGALS9, CCNF, MAGI2, HDAC4, EDN1, RNF2, PRKCH, ACSL1, YY1, ACVR1B, PRKDC, ROCK1, NFATC3, S1PR1, IKBKB, TNFSF13B, MAP2K3, EED, CCL7, COMMD1, BCL2L1, CXCR2, TCF7, PA2G4, HDAC9, MEF2D, HERC4, ATF6, DET1, KSR1, RNF43, LDHA, HMGB1, SOD1, PGR, GREM1, PRKCE, RAB13, ARNT, TGFBR1, TSPAN1, MYO1D, FXN, PIM1, JAZF1, USP14, PIK3C2B, CDK1, EFNA3, TP73, PPM1D, SETDB1, OTUB1, SNAI2, FADD, OXTR, MTTP, COL5A1, NOTCH1, NR4A2, EZH2, CDK2AP1, LATS2, PSME3, INHBB, AKT3, CCNB1, BMP2, SLC2A4, PTPN1, VAMP2, MBD2, DDR1, SLC7A5, PDGFA, WNT7A, LRIF1, ARID1A, ADAM9, KAT2B, ITGA5, MECOM, TRIM8, PIAS3, GLI3, STK4, AMOT, KLF15, TRIM24, CA2, RNASEL, SPRED1, TNFSF12, ERN1, AR, GCSAM, ATF4, DVL1, ITGA6, HRAS, SOX2, PBX2, XRCC5, CDC25A, NAV3, CYP7B1, MASTL, RFX6, PRKG1, HNRNPU, FGF7, ADAMTS6, MTDH, PRMT5, KLF11, HMGA1, MCC, ANG, DMAC2L, CCNE1, PAK1, SOX7, NFATC2IP, TRPS1, ATF3, ACVR1, NFKBIB, CPEB3, FOXM1, DAPK3, SYK, IL18, YES1, MYCN, MYLK, NARS1, HSPA8, NR1H4, BMPR2, CXCL10, RPL11, LIN28A, CXCL8, ANAPC1, CTBP1, RAB5B, SOCS3, CBL, SUZ12, BAX, PDCD4, NCSTN, ID1, ABL1, TAF9B, DPYSL2, FCGR2B, SUFU, PRP4K, TIMP2, RARB, PRKAR1A, RBFOX2, ESR1, EP300, FMOD, MFAP4, ARF4, JAK1, RAD50, PLK1, CCND3, CCDC88A, CDKN2B, NOX4, MXD1, EGF, AMFR, ST3GAL1, GDF5, FOXO4, IL10, FOSL1, DERL1, PKN2, AKT2, SOCS6, CPEB1, MAP3K8, CAV1, ITGB1, HAS2, SOCS2, FLOT1, FMR1, PICALM, ITGB3, SMAD3, TRAF7, EYA1, FGF8, ERBB2, ZNF217, PTEN, TNIP2, ATP5F1B, RTN4, MAF, PIK3R3, TGFBR2, SFPQ, MEF2C, MEF2A, GRB2, LGR4, G6PC1, ACTR2, CXCR4, CREB1, CD24, FBXW7, FLOT2, SLIT3, WNT1, CPT1A, NCOA3, CRKL, PIK3CD, AXIN2, PRDX6, CUL2, UHRF1, SSRP1, RECK, ETS2, AIP, KIT, HOXB3, NR4A3, CASP3, CDKN2A, FBN1, SRC, CCNL1, NET1, ATM, E2F3, HMGB2, ATAD2, BRCA2, MAPK8, CLU, TP63, MPL, CACNA1C, TCF21, STK11, CDK8, XPA, LASP1, ARL6IP5, IGFBP3, TLR2, CCNA2, CREG1, PIK3R1, HMGCR, PDCD10, TP53, STAT5B, PROP1, IRAK1, PPARG, BMPR1B, CDK16, SMURF1, HOXA1, NR0B1, JARID2, REL, NODAL, NFYC, BCL10, SMN1, BGLAP, BBC3, MEIS1, ESR2, PIEZO1

Column: mmc5.xlsx-TotalGO-Unnamed_195
Caption: Multimedia component 5
Genes (308): RNASEL, PKNOX1, PTTG1, WNT1, RCOR1, IKBKB, PHC2, WNT3A, FGF2, PCGF2, SP1, MEN1, DKK2, IL6R, CREB1, ASF1B, SOX6, CCNB1, JUNB, AGO1, TIAM1, ARID1A, NPTX1, DOCK1, FZD7, HOMEZ, PRKACB, CCNE2, ABCA1, SMN1, CDK2AP1, SOCS6, CASP3, TFEB, JPH2, DGUOK, REL, PPP2R1B, TAP1, PTP4A3, STAT3, BCL10, MAPK8, TRADD, FGF8, SLC2A1, LASP1, E2F6, CDX2, VEGFA, CCL7, CD276, GRSF1, BNIP3, RAB5A, BCL2, GDNF, KLF4, CASP8, GOLT1A, TRIM24, ATF3, SMAD4, BCL2L1, NR2E1, MYC, FASLG, DDIT4, KLF11, XIAP, IRS2, SERPINB5, ELF4, SERPINB9, KDR, BDNF, FOXQ1, TRIM32, SKI, PPM1A, TRAF3, MEOX2, NTRK2, PRKG1, JAK1, COL5A3, APOA5, DNMT3A, REST, CXCL12, TCL1A, CYP2U1, NCKAP1, MEF2C, NOD2, ZBTB4, CRKL, EP300, KDM4A, CERS2, NLRC5, PER1, ROBO1, PKD1, MAP2K7, PSAP, PCNA, PEA15, SETDB1, MAPK7, MAP4K4, ZIC3, PRKDC, HTR2C, COX18, ZEB1, MARCKS, BMP7, LDLR, AURKB, TGFBR1, RET, ABCC1, RUNX2, ATG4D, IQGAP1, ATG7, KIT, MALT1, BCL11A, WEE1, CLOCK, PAK1, BCL2L11, FOXE1, FBN1, PGR, SAMHD1, BMPR1A, HMGB2, LIN28A, HPGD, MITF, MCM8, ANXA1, OXTR, TLE4, TERT, RAN, H2AX, GDF5, PTPN1, MPRIP, LAMC1, PAM, SDC4, AR, ERBB2, TCF7L1, HMGCR, PROP1, ROS1, PODXL, IFNGR1, GPD1, BMF, JMY, IMPDH1, PDGFB, BNIP3L, MTA2, PIK3CD, CDK2, HNRNPD, ZFP36, SDCBP, MRE11, SCARB1, PIK3C2A, PLAUR, APC, ZEB2, ACKR3, NFAT5, ACTR2, ANLN, HMGB1, POSTN, AKT3, IRF2, TNF, MAP3K12, JAK2, BAMBI, CTNNB1, ALPK2, HSPA8, SOX7, ANXA2, ETS1, RARB, STAT5B, NEFL, MAD2L1, PHLPP1, NOX4, STAT1, PRDX1, HIF1AN, IFNAR1, IGFBP3, MYB, NRP2, TNIP2, ANO1, LGALS9, FGB, EPAS1, TGFBI, UBQLN1, SFRP2, PURA, ABL2, MYO10, SATB2, INTS6, SIRPA, RAB14, EN2, PIAS3, ING5, TAB3, COPS6, ATM, CTBP1, CYP7A1, EHD2, PTPN2, IFNB1, HSPA1B, MPL, AXIN2, IKBKE, PTEN, BTRC, IL10, GATA3, CLTC, TCF12, PBX1, CCL20, TNFRSF11A, POU4F2, PIK3R1, IGF1, ILK, SUFU, INPP5D, TIA1, CCND3, SNCA, YES1, MSC, PITX1, TCF3, CUL2, GCM1, SMARCC1, BMPR2, SRC, RHO, CAV1, MTOR, STK11, UBE2N, WNT4, CYC1, VHL, CDK1, PPARG, LHCGR, FGG, CEBPB, MYCN, CCN2, GSK3B, CLDN1, PDGFC, MTPN, CALCR, PLAG1, HIF3A, SATB1, MGMT, FOXN3, SOD3, BASP1, BMP2, SLC6A3, S100A9, PSIP1, RAB1A, LIN7C, CCR6, SIRT6, PSME3, ITPR1, PAX8

Column: mmc5.xlsx-TotalGO-Unnamed_196
Caption: Multimedia component 5
Genes (307): TGFBR1, TNK2, IDH1, TGFA, ANXA1, PDGFC, PRKCE, PIK3R3, TBXT, BCAR1, RBL2, ABL1, GATA3, PTCH1, CD1C, SFRP4, ADRB1, SNX19, FAS, AIP, SOCS1, CXCR2, MSC, NOTCH1, PROP1, EIF4A1, LDHA, BMPR1B, TNFRSF11A, STK11, TRIM11, SREBF1, PTK2B, HSPA8, CCR6, INHBB, CHUK, PLAG1, AGO4, MAP2K1, BIRC5, RAN, PLAU, NTRK2, PPARG, CDK8, PTEN, PDCD10, IRS2, YWHAG, PRKCZ, MECOM, CXCL12, GSK3B, PTPN9, PIK3CA, HNF4A, ADAR, MEF2D, ELF5, SRF, TP53INP1, NODAL, PURA, ERBIN, ZNF561, PCK1, HMGA1, EZH2, NR1H4, HMGA2, HNRNPD, HIPK3, CYBB, PER1, PROS1, FGFR3, STAT5A, FBXW7, TLR7, NR4A2, RAB11FIP2, GPM6B, HOXA9, SDC4, PRKG1, ACTR2, ID1, HDGF, DNMT1, BMP2, STAT5B, AXIN2, RPTOR, KIT, ZEB1, NKD1, KCNH1, IL6, CLOCK, INPP5F, TLR3, FAF1, IFNAR1, MTAP, MAP3K9, FBN1, PTPN2, PICALM, APOA5, ITGA5, RHOC, CCNL1, POMC, MYC, EDN1, BDNF, UHRF1, SMC1A, RAB27A, NR1H3, CSF1, PAK2, ATG7, STIM1, IKBKB, SCARB1, CCL5, GPS1, MAP3K1, SMAD1, CYP19A1, TYMS, MMP3, ULK1, IL1B, TGFBR2, SOX2, DR1, BMP7, HPGD, FEN1, STK40, LAMTOR5, PLAUR, ATP4A, XPA, LLGL1, ETS2, DNAJC27, PDGFRA, CD40, HSPG2, PDGFA, LAMP1, THBS1, PAX8, JCHAIN, OLR1, PCGF2, ATR, IER2, NABP1, FOXQ1, METTL3, SULT1A1, RERE, RXRA, CACNB3, IRF2, ERBB3, DAXX, PIK3CB, BTK, TRPS1, MTHFR, ADAM12, SKP2, BCL2L11, SRC, HNRNPA1, ERBB4, KAT2B, PRKAA1, GDNF, TP73, PDLIM5, GRSF1, PLXNB1, ESR2, TRIM68, CSF1R, FOXF2, KLF4, PKD1, RET, ZFP42, CCNA2, GPD1L, BAMBI, PSIP1, TIMP2, WNK1, PRDM1, PTX3, NOX4, TRAF6, IL25, SOD1, CAMK2D, SPRY2, ROCK1, IL11, RASA1, DYRK1A, AMOT, SYK, ILF2, HMGCR, ARL6IP5, ONECUT2, ATM, PA2G4, SERPINB9, PRKACB, PRKD1, TCF7, INPP4B, FRZB, TNFSF13B, ITCH, PPP2R2A, CDK4, JUN, NCOA3, MAP4K3, CARM1, NR2E1, FGFR1, DET1, PIM3, ZEB2, MAPK3, E2F1, SEC24D, RASGRP1, APP, POU4F2, GJA1, IRAK1, SLC34A2, VHL, YBX1, NEDD4L, MMP14, MEN1, ABCA1, IMPDH2, PTP4A3, PAK4, KLF13, ICAM1, RICTOR, ING5, DDR1, PRKDC, UBE2A, PSMD9, MICA, RBL1, FZD5, HDAC2, WNT10A, RAB14, TSPYL2, FOXG1, AGPAT2, PCNA, RAB13, SLC1A2, DOCK3, GLI3, FGFR2, SNCA, CBLB, SLC6A4, TNFSF12, MEF2C, TRIM32, NRF1, DIRAS3, TXNIP, PEA15, AR, NOTCH3, TERT, PIK3R1, FKBP1B, HNF4G, POU2F1, SMAD3, IL12RB2, KCNN4, TRIM71, MTA2, IGF2BP1, REST

Column: mmc5.xlsx-TotalGO-Unnamed_197
Caption: Multimedia component 5
Genes (305): RAB27A, ZNF493, ENG, TICAM2, BMF, MYB, IL1B, SNCA, CD40, TGM2, ANXA1, RASA1, FGFR1, RPL11, TFAP2A, ERBIN, POU5F1, TACC3, SOCS1, RAPGEF2, SLC1A1, HIF1AN, CARM1, IGF1, PCDH9, SLC2A1, CDK3, TERT, EIF4A1, CLU, NCSTN, PRDM1, WNT7A, CACNA1C, KIF23, ING4, PLK1, SFRP2, RELA, GREM1, MITF, PAX6, SNAI2, TLR3, ABCB1, KSR1, TCF21, IL17RB, ING5, HMGB1, JAK3, BMPR1B, RAD50, SOD1, GNAI2, XPA, IRF2, IL6R, DKK1, ARID3A, IRF9, BCL2, PRDX1, PRKAR1A, HOXD8, CYC1, TNFRSF12A, TRIM24, KIT, MSLN, HIF1A, BSG, DKK3, MAP3K5, MRE11, PAK1, STK11, ROS1, OTUD7B, HADHB, IL12RB2, RAD21, PTPN1, GADD45A, LAMTOR5, MEF2D, COL3A1, KDM6B, CYP11B2, UBE2I, SPRY2, MDM2, PCNA, REST, BTK, BMP6, KLF4, SKI, SMAD3, SMAD4, CRKL, WNT4, PLAG1, CCL5, IKBKE, MYC, CDH1, CDKN2C, FOXM1, PIK3C2A, TACC1, MAGI2, TLR4, ZNF652, SP1, ILK, ROCK1, CYBB, ZIC3, EYA1, DPYSL2, TP63, PCBP1, KDR, LATS2, ELF4, NR1H3, ROBO1, CDH5, SRC, PRKD1, IFIT2, NFKBIB, PTTG1, VLDLR, CCR1, UGT2B17, CLDN1, TCEAL1, HNF4A, DR1, SRGAP2, BGLAP, EDN1, NKX3-1, PRKG1, FGF8, CKAP5, PIK3R1, TFAM, AIP, HDAC4, NEDD4L, SMAD1, CCNA2, FOXE1, MTA1, RAC1, PAX8, SMURF1, RB1, NBN, RHOB, SOX2, BMPR2, FOXJ3, MTOR, SSRP1, MTA2, NSD3, FZD7, IL10, DICER1, CCNE2, PDCD4, MCL1, FOXP1, PPARGC1A, FGFR3, COPS6, APP, ZNF513, AXL, GPC3, IRF4, TNFAIP3, FOXC1, MAPK8, RBBP4, EPHA5, BMPR1A, RET, STAT1, PRKDC, FBXW7, ABCA1, NODAL, E2F3, CREG1, BUB1, HTR1B, JUNB, TGFBR1, ARNT, IKBKB, EGFR, FMOD, RASGRP1, YWHAG, GSK3B, CAB39, SKP2, IGFBP3, SLC6A3, MAP2K3, TRAF3, SOCS6, SMAD7, DNMT3A, TBXT, SAP30L, GRM7, ERCC2, ETS2, PRKCD, DDIT4, NTRK3, CSF1, BTG2, CERS2, BCL2L1, MEF2A, CCDC88A, MAPK7, EZH2, SRCIN1, ATG4B, MYO1D, CADM1, CDX2, AXIN2, AKT1, STK4, ESR2, RHOBTB1, ACVR1B, BBC3, IMPDH1, CAPN6, MMP9, BMP7, IRF7, GLI3, ADCY9, COL4A1, SRSF11, NCOR1, HSPA1B, WNT1, PTPN2, KLF15, ANXA2, FOSL1, ARHGAP26, ANAPC16, CBL, S100A8, DVL1, FGA, NOTCH2, MAP4K3, SATB2, EEF2K, TGFB2, EED, PRKCZ, GJA1, FOXP3, HUWE1, PTEN, IMPDH2, NTF3, SOX7, LASP1, ID1, SYK, IL6, KLB, RASSF2, TRAF6, ABCC2, SREBF1, JARID2, TF, HDAC9, MYL9, FOXO1, TNIP2, SAMHD1, RERE, JMY, PAK4, TJP1, DRD1, TCF7L1

Column: mmc5.xlsx-TotalGO-Unnamed_198
Caption: Multimedia component 5
Genes (298): ALK, CA2, MAOA, PTHLH, LIN28A, OTUD7B, MEF2A, BIRC5, SGPL1, HNRNPU, VAC14, HDAC1, JAG1, BRCA2, HK2, CSNK1A1, DDR1, NAV3, SAP30L, ECM1, PIM1, ITCH, TRAF6, TCF7L1, PTEN, EIF4G1, STK11, EPHA5, STOML2, MCM8, IRS1, ACTR2, STAT3, PHLPP1, GLI3, GATA3, ASF1B, CCR1, RASA1, S100A9, RAC1, CAPRIN1, SDCBP2, CYP7B1, STAT1, SPHK1, TNFRSF12A, CDH2, LGALS9, BRD7, SMAD2, RBFOX2, PROP1, MMP9, IRF7, PIK3CD, PADI2, FOXP3, LGR4, PLXNC1, RPIA, TLR2, RHO, EGFR, CD24, FAS, IGF2BP2, EPHA2, TCF3, MCM3, SEC24D, CAV1, NEDD9, NOTCH2, HSPA1B, RAB14, LDLR, ID1, SOX2, FKBP1B, MTFP1, GCFC2, KDR, JAK2, NFKBIB, DVL1, RUNX3, PROX1, VEGFA, CYP11B2, RPS6KA4, HNF4A, SLC6A6, MTA1, MXD1, GABARAPL1, RAB13, CSF1R, PA2G4, ATG9A, ADCY6, YES1, SOX6, LASP1, PROS1, TET2, IL12A, ING5, PIK3CG, FSTL1, IARS1, HMGB1, GPD1L, MAP3K7, GPS1, IRAK1, HPSE, ATM, CARD11, ADAM10, SETDB1, GFRA3, GATM, ANK2, NKX3-1, ANG, CIT, JUN, APC, ARHGEF19, PPARGC1A, CPEB3, SYK, MYO10, ATG7, PPARG, CNR1, USP13, REL, CCDC88A, HMGA1, PRKAA1, MBNL3, BMPR1A, ADCY9, TET1, MDM4, E2F1, IL1B, SETD2, HIF1A, TNFSF13B, MAP2K7, GJA1, TBXT, RNF43, ENG, EED, STAT6, E2F3, ZBTB4, PSMD9, RORC, ST3GAL1, ZAP70, PER1, FOXN3, POMC, BCL2, MEF2C, SDC1, SMAD4, RAB23, CDKN2A, TAF5L, PRKCD, MYC, TP63, SAMHD1, MGMT, TTF1, SET, CHRM1, RAB1B, FLOT1, CUL2, PAX6, TAF10, ABL1, PDCD4, SIRT7, MTSS1, NPAT, CCNE1, HIPK3, KLF4, BCL6, AKT2, WNT7A, NOS3, ABCB9, SUZ12, WNT4, MAP3K8, HNRNPK, ZBTB11, INPP5D, MRE11, AXIN2, PTK2B, SFRP2, FOS, IL18, PCK1, BTG2, TEX261, IL25, INTS6, AR, UCP2, FGFR1, PPP2R2A, ITGB1, KIDINS220, ETV1, PRKD1, MET, LEFTY1, COL1A2, LCOR, COPS8, POSTN, HMGB2, YAP1, CDK6, ATF3, SERPINI1, SND1, HDGF, BAMBI, ILF2, LOXL2, SLC2A4, ABCC1, TLR4, RAD21, ARHGEF2, NCSTN, ARHGAP26, PRDX3, HTR2C, TBK1, RAD50, MCAM, WWP1, TNF, INPP5F, FGA, TP53BP2, CCL5, MRPS27, ZFYVE9, IGF1, CCL20, MTOR, FADD, ZFPM2, DUSP2, FGF8, ADAM9, GSK3B, BMPR2, FBXW7, ADAR, TNFSF12, CEMIP, ACVR1, TAP1, FGF7, FZD5, IKBKB, COL5A2, TRAF4, ITIH5, BNIP3L, ILK, ZEB1, FOSL1, TYMS, PLAU, SPIN1, BCL11A, ABCA1, NR4A3, SREBF1, KLK6, TDG, HNRNPD

Column: mmc5.xlsx-TotalGO-Unnamed_199
Caption: Multimedia component 5
Genes (309): TTK, ECM1, RASSF1, ELF5, MEF2C, RORC, FHIT, UBE2C, BMP6, ANLN, E2F2, NUMB, RAD51, HMGB2, GREM1, E2F3, NLRC5, ING5, CD226, TGFA, FGF8, RET, LDHA, SDCBP, ENG, BRCA2, AIP, SETDB1, HDAC6, CCR1, FGF2, LCOR, JUNB, SLC31A1, LGALS9, TNIP2, KCNH2, PRKCB, TERF1, TRAF6, DGUOK, PSMD9, DKK1, CYP8B1, TDG, ATR, CRKL, MYCN, TGFBR2, PTK2B, CDK19, TIAM1, RPS6KA4, PDGFA, TLR7, KCNH1, TCF4, METTL3, MAP2K7, KDM2B, LATS2, ING4, ACKR3, GSTP1, ETV1, NEDD9, SYK, IGF2BP3, H2AX, SLC7A6, PTEN, CXCR4, RHOA, COL1A2, ACTR2, TNFSF11, FOXP3, XRCC5, CEMIP2, DNMT1, PGR, MRE11, PLAG1, PIK3R1, LNX2, PICALM, EDN1, ERBB4, CCND3, RYR3, PPARGC1A, KLF13, SMC1A, PPM1D, ILK, CDKN1A, ERCC2, DYRK2, HPGD, ATM, PKNOX1, PLXNB1, TCF3, MET, TRIM8, BCL6, TNFRSF12A, PCGF2, CSNK1A1, TM6SF1, IL13RA1, FGG, MEF2A, CTBP1, NCSTN, BCL2, CLOCK, SNAP25, CPEB3, SLCO1B1, ZFP36, PIK3CB, MTOR, SH3PXD2A, SDC4, CASR, HOXA10, MAF, TAF9B, GATA3, STAT5A, FZD5, FZD7, HMGA2, JAK2, PIK3R3, EIF4A2, FBXO11, EGFR, BCL2L10, MAFB, CEBPB, MAPK7, EED, TTF1, TREM2, NDST1, PRDX3, PPM1A, BMAL1, DAB2, RUNX1, BID, EPAS1, ABCA1, PRDM1, FOXG1, PTPN11, DNMT3B, GRM4, AURKB, INHBB, DMD, EP300, UBR5, RAB1A, CDKN2A, FOXM1, MECOM, RASGRP1, SFRP4, VEGFC, NFIA, GSK3B, LEFTY1, OSTF1, KLF6, MCM3, HIF3A, SKI, REST, LAMC1, MAPK3, TP73, PIK3CA, RAD21, ZEB1, CSF1, SRC, CXCL8, ROBO1, PPP1R10, RAC1, MUC1, CYC1, JPH2, SOX2, CDK2, IRS2, NOS3, JAZF1, PTX3, ZNF493, TBK1, HPSE, PKIA, UBE2I, SLC16A1, PDGFC, RHOB, RHO, MAP3K1, TLR4, SIX2, GNAI2, CD40, MYC, IGFBP3, NR2E1, PTPN1, SHC1, XIAP, ATG4D, IGF1, HADHB, HIPK1, HSPA1B, SOCS3, LHCGR, MITF, DLC1, HMGCR, MCM2, MAP2K1, CDK4, PDGFB, CCNL1, PA2G4, IRF7, FURIN, USP13, CD44, PODXL, PCK1, INPP5D, HNRNPU, NLK, DAPK3, ARHGAP26, NFKBIB, YAP1, TBC1D8B, CAV1, HNRNPD, EZH2, ABL1, ANXA1, ESR1, MTAP, CASP3, GATA6, ABCC2, NOTCH3, VIM, STK11, TGFBR1, SKP2, IKBKE, MCM8, ERCC8, STK4, FLOT1, MAP3K14, GJA1, IGF1R, GIT1, ABL2, PHLPP1, ALPK2, ID1, RAB11FIP2, BNIP3L, PMEPA1, SMURF1, TCF7L1, CEP83, DAXX, GPC3, MTA2, MAPK8, PPARG, MASTL, PIK3C2B, DMTF1, FOXC1, KIDINS220, SPRED2, SRR, TAB2, PATZ1, PLK1, CTNNB1, MMP9, IGF2BP1, IL6, PIAS3, TNFAIP3, ITGB1, IL6R

Column: mmc5.xlsx-TotalGO-Unnamed_200
Caption: Multimedia component 5
Genes (296): SLC16A1, IL11, PDGFRA, CD274, YOD1, NOS3, PIK3CG, VEGFC, EDN1, PPM1K, FKBP5, TNFRSF10B, MYB, IL18, CCNF, GFRA3, FGG, TFF1, ENG, RASAL2, COX18, ARF4, DAB2, CSF1R, TP73, NFIB, BCL2, TNF, RUNX3, ABCA1, UBE2I, MAP2K1, NR1H4, ANXA1, REST, WNT4, THRB, IMPDH2, CASP3, DDAH1, WNT10A, FKBP1B, PAK4, COMMD1, PTPN2, ARHGEF2, GRIA2, ITGA6, FCGR2B, CDK16, ATG5, PIK3R3, BTK, RPL11, ESR1, ATG7, FLOT1, THBS1, FBXO11, GAS1, PRKCE, PLAUR, SH3GL2, IQGAP1, DNMT3A, IARS1, RET, ACVR1B, HDAC2, RAC1, SERPINB5, IL10, QKI, HELLS, PGR, PTK2, MCM2, JAZF1, TRADD, SLC11A2, TNFSF13B, MDM2, PLAG1, FZD3, IL12A, VLDLR, TGFA, ARID2, PROX1, ARID3A, NCAM1, HIF1AN, GPD1L, VEGFA, CREG1, HNF4A, CSF1, AIP, KIT, RAX, ADAM9, PBX3, ZNF561, GSTP1, ZBTB11, EIF3A, NSD3, ELF5, AKT2, SPRY1, XRCC5, TRAF7, TCF3, CCNL1, MTA2, SMURF1, CCL7, ERBB3, METTL3, CACNA1C, PPP2R2A, HAS2, MAPK3, CASP8AP2, CDKN1A, HDAC6, IFIT2, MMP9, TREM2, BCL2L11, CAMK2D, ROCK1, ELF4, MEF2C, TAF9B, TNFSF11, PTTG1, BMP6, JARID2, NKX3-1, ZAP70, ITCH, RNF2, BCL2L1, IRF7, ANP32A, SREBF1, PRKCD, PRKDC, HNRNPU, PRDM1, NFIA, RPTOR, ILK, DOCK1, PRMT5, PTEN, TLR4, IFT88, CCR1, KLF11, SOD2, SERPINB9, YY1, RAD21, PPM1A, PDGFB, HRAS, IL6, IRS2, CALCR, POU4F2, TRAF6, PAX6, ILF2, ID1, MYADM, ERBB4, HNRNPD, JUN, MAP3K12, TRAPPC2, MAD2L1, BRCA1, FOXN3, INHBB, CDK8, NFATC3, NARS1, TFAP2A, IRAK1, EEF2K, NR4A3, POMC, STK11, BAX, MEIS1, DNMT3B, HOXA10, RND3, PRDX1, MMP1, NODAL, CARM1, ESR2, S100A8, RAB5A, BTG2, CTHRC1, MITF, ABL1, LEFTY1, E2F6, SUFU, HPGD, NR4A2, CD276, SNX19, PTK2B, MCL1, PALD1, TET1, PODXL, AKT1, SOX2, FOXO1, MAP3K7, AGO1, EHD2, KIF26B, LAMC2, FASN, SRSF1, FOXQ1, PTGER4, CDC27, EGFR, SLC2A4, PPARA, PBX1, PIK3CA, CXCL12, TBK1, VCAN, TP53, ATG4D, PIK3R1, ACSL1, PAK2, SYT1, GRB2, ANXA2, PIAS3, LOXL2, AXIN2, FOXM1, STK4, PRKCZ, RORC, MAP3K14, NOTCH1, MET, ITGB3, CCNE1, SEL1L, HK2, BMPR2, HMGB2, TRPS1, KLF15, LNX2, DAPK1, DLL1, ZFP42, KDM2B, COL3A1, APOA5, KAT2B, CAMK2G, ASF1B, ACTB, FMR1, STAT6, CXCL5, SPRED2, PDGFRB, TGFBR1, CHD4, MYD88, KCNH1, RIN2, ARHGAP12, CEMIP2, CTCF, TERT, FBN1

Column: mmc5.xlsx-TotalGO-Unnamed_201
Caption: Multimedia component 5
Genes (318): RAB10, CCR1, TOPORS, RCOR1, ENG, MAP3K8, PAX3, MAPK7, CBL, PBX1, HIF3A, ERBB2, CYP11B2, MAP2K7, TCF7L1, HMGB2, PICALM, WNT10A, GPS1, NR5A2, AGO4, EGFR, EN2, SOCS2, GSK3B, MUC1, TRIM11, SEC24D, SDC1, ACVR1, SSX2IP, STK4, ANG, CASR, NR1H4, KSR1, NSD3, DERL1, SYNCRIP, SOCS4, SFPQ, DDR1, EYA1, NRAS, FGFR3, PRKG1, JAK2, SMN1, AURKB, YOD1, TET1, MAPK3, VAV3, PIK3CB, MAP3K7, SSRP1, PKNOX1, TNFSF11, DAB2, RYR3, GSTP1, SREBF1, PPARG, RNASEL, CUL5, PER1, DICER1, GLUL, ARHGEF2, NCOA1, PPP1R10, ANK3, DNMT3B, L1CAM, SIRPA, DAPK1, ARID1A, BMPR1A, SPRY2, HTR2C, FOXO3, EZH2, PTPRO, PAM, SMAD1, EP300, ELF4, HDAC4, GABARAPL1, FZD6, PDE7A, SNAI2, BTK, RBL1, METTL3, UBE2C, RXRA, FASLG, KDM2B, ATAD2, CCL5, SAMHD1, FOXP3, CASP3, ROCK1, AMFR, PPP2R2A, SETD2, KLF15, GALNT7, DDAH1, PLAG1, SERPINI1, GRM7, UBR5, ABL1, LGALS9, SNX6, IL25, ESR2, NOTCH3, FZD3, ARID3A, HPGD, CYBB, DAPK3, MAGI2, HOXA10, MEN1, STAT5B, TNIP2, TAB3, PIK3R3, NR4A3, ZFP42, RUNX3, KLB, DLC1, HNRNPD, BACH1, HMGB1, RAB27A, HOXB3, EIF3J, KREMEN2, CAB39, NASP, NKX3-1, PDGFB, HIF1AN, ELOVL1, TGFA, SMAD5, GNAI3, SET, TIAM1, CCND2, PRMT5, ARL6IP5, MORC3, RB1, KLF4, ZBTB11, PHC2, DEFB4A, FSTL1, RHOB, PTK2B, CARM1, MYO1D, PDLIM5, PRKCZ, HSPA1B, RAX, CDX2, PDGFA, SLC39A8, FOXO1, ATF3, MAP4K3, GLI3, AR, MAFB, WNT3A, TBXT, PROS1, IGF1, ID1, MALT1, GRIA2, UBE2I, SPHK1, CCNT2, FBN1, PRKCD, IL18, CDK8, HNF4A, LDLR, TRAF3, INSIG1, SMAD4, P4HB, SYK, SCO2, CTCF, TGM2, JUNB, RUNX1, FOXM1, TRIM32, JAZF1, E2F6, KIF23, ACKR3, PADI2, CD40, BMP7, PATZ1, RAD50, RAB1A, NOX4, LEFTY1, TAF10, MN1, COPS6, PRDM1, BRCA2, INPP5J, PDCD4, ITGB3, PLAUR, PIK3C2B, DMD, MRE11, OXTR, CREB1, NPEPL1, NR1I2, MYB, TRIM71, ZNF513, ACVR1B, GJA1, SLITRK1, CLU, IRS2, TRAK1, S100B, MSH3, RABEP1, AKT1, RAC1, BRD7, S100A9, NKD1, BUB1, FBXW7, WT1, EEF2K, HDAC1, ANXA1, ARID2, JUN, TOB2, CSF1, HPSE, SOX2, E2F2, TRADD, BMPR2, RPTOR, BRAP, CDKN2B, HMGA2, CCND3, BCL10, NR3C2, BNIP3L, TLR3, PA2G4, RORC, PRKACB, SPRED1, GAS1, REST, CCN1, HSPG2, IL17RB, PIM1, RUNX2, PTPN11, HIF1A, DAPK2, ETS2, CTBP1, ETS1, HNRNPU, HSPA8, RICTOR, HNRNPK, MYC, ATG16L1, YWHAG, ZNF254, ACSL4, TP63, BIRC5, PRKDC, IGFBP3, LATS2, E2F3, PRKCH, IARS1, CLOCK, STOML2, CDKN2A, ANAPC16

Column: mmc5.xlsx-TotalGO-Unnamed_202
Caption: Multimedia component 5
Genes (307): TNFSF11, CCL20, FGF7, TNIP2, RAB11FIP2, MPL, MEF2C, PCK1, SAP30L, PTK2B, JUNB, COL1A2, CHD9, S100B, TAP1, AKT2, BCAR1, ESR1, NR1I2, PRKDC, CBL, TP53INP1, GPNMB, CPEB4, HNRNPU, MAP3K12, SRGAP2, NFKBIB, ZNF513, TCF7, TRIM32, FGFR1, APP, FCGR2B, TNFSF13B, TYMS, TLR3, PKNOX1, TRAF3, TIMP2, TMEM92, RFX6, CREB1, PER1, TCF7L1, BCL2L11, RAC1, PLAU, CCNA1, PTPN2, SPAG9, RORC, DAPK2, EPAS1, RHOA, FYRD1, GPC3, DLC1, PIK3R1, TNK2, LRP6, PIK3C2B, RAB1B, PRKCB, TERF1, ABL2, RDX, COL3A1, MAPK8, GCM1, GSTP1, KDR, CASP3, ARID2, EP300, FGG, RBBP4, NF1, ZNRF3, APC, CCNT1, PTGER4, ACTG1, ABCA1, TFAP2A, POMC, WNT4, NLK, CEP83, CTNNBIP1, DGUOK, DVL1, MEF2A, CHEK1, FMR1, PTPRO, NODAL, PROP1, OXTR, BAX, ANK3, GADD45A, STC2, E2F3, CXCR4, FZD3, STAT6, CTNNB1, CIT, HOXB3, PLK1, GSK3B, CACNA1C, FKBP1B, ULBP2, CCNL1, CRIM1, MACC1, ZBTB4, PROS1, ZIC3, NPC1, SH2B1, FBN1, ROBO1, SUFU, MAP3K8, ARID4B, SOX7, EEF2K, ID1, HIF1AN, NFATC2IP, FMOD, COPS5, PDGFRA, TGFBR1, BMP7, TFAM, NPNT, ICOSLG, ALK, TACSTD2, IRF7, DAB2, PRKD1, STAT3, ICAM1, MAP3K14, FANCA, HIPK3, TREM2, ERBB4, RND3, GPD1L, NKX3-1, TERT, TGIF2, NTRK2, MUC1, AGO1, MTTP, APOA5, PPP1R10, CDK16, RHOB, DNAJA4, SFPQ, CD40, NPAT, HSPA1B, EZH2, MAF, CNR1, CAB39, SREBF1, MAP3K1, SP1, CCN2, ADAM9, SUZ12, MASTL, FGFR3, YOD1, TRAF6, HMGCR, JARID2, PSAP, EHD2, ERCC8, JAZF1, HIPK1, VMP1, SNX6, CLDN1, MRE11, SELE, NOS3, PRKCH, ACVR1B, CCL7, HOXA1, DAPK3, LRIG1, TACC3, SPHK1, KLF15, NR0B1, DAXX, SLITRK1, IL18, IRS1, RECK, ATG9A, SDC1, CLU, TFF1, HIVEP2, SPRED1, HUWE1, TRIM11, EFNA3, PIK3CD, STOML2, JAK1, GATA3, ZBTB11, ACTB, HMGB1, CDC42, LIMK1, PBRM1, UBE2N, CKB, CCND3, BRCA2, ONECUT2, NTRK3, TAF10, ARL6IP5, RTN4, MYADM, SPRY4, GCFC2, STAT1, ANXA1, PIK3CB, ATF4, PPP1CC, RAB24, IL6, ACVR1, CENPF, PCNA, CCN5, SIVA1, EGLN1, EPHA5, TRAK1, WNT1, NFIB, ACKR3, HOXA10, KSR1, HMGA2, LZTS1, HMGB2, SOCS2, CYBB, PAX8, RUNX2, BECN1, SOX6, ERCC2, COMMD1, PRKCE, POU4F2, E2F1, SOD1, JAK2, SOCS1, HDAC8, CLTC, WNK1, UCP2, MSI2, PLXNC1, HIF1A, WT1, ECM1, PPM1D, KBTBD2, TP63, CYP19A1, FGA, RAN, PALD1, MMP9, TCF3, CARM1, CDK2, ZNF217, SLC6A6, ADAM10, SPRY2, IRF9, PTK2

Column: mmc5.xlsx-TotalGO-Unnamed_203
Caption: Multimedia component 5
Genes (302): SNCA, CBR4, POU2F1, PKD1, GPC3, LATS2, TBXA2R, JAK3, GRB2, SIX2, MYADM, IGF2BP3, ZFYVE9, GLI3, NOS3, KIF1B, MSMO1, ONECUT2, KAT2B, MAPK3, MAP3K8, SPRY2, NF1, DLC1, DKK1, GPR85, RUNX1, ACTR2, PTPRO, XRCC5, REST, BCL2L10, ERBB3, IL1B, ROS1, GATA3, BNIP3L, NTN4, THSD7A, LPL, FLOT1, MECOM, KCNN4, FSCN1, YES1, TNK2, EIF4E, CSF1, PKP4, FBXW7, PRKCZ, MEF2D, HOXA10, PSMG1, HDAC9, SYCP1, HOXD8, CD24, RAD23B, COL3A1, DYRK1A, FGG, ING5, JUN, ZNF217, CDK4, FOXO3, LDHA, SPDEF, CCR1, KLF11, ARL6IP5, TGIF1, PDCD10, ATP5F1B, HMGB2, CSNK1A1, PPM1A, FASLG, PDE4B, RBL2, ITGA11, TRIM24, PIK3CD, ANG, SPAG9, FOXQ1, RECK, DLL1, SAP30L, SLC26A3, IGF1, MAP3K9, PTPN11, RARB, GJA1, TCF3, MPL, GSK3B, EPAS1, NTRK2, PGR, MEN1, UBR5, APAF1, NOD2, ARIH2, TSPYL2, TGFBR2, HADHB, CEBPB, MMP3, NR1I2, ARHGAP12, MAP3K1, HNRNPU, ANK2, KLF15, NOX4, HPGD, ACKR3, ERN1, CPEB3, PPARGC1A, PROX1, PIM1, COL5A1, APP, PDGFA, JAK2, RND3, TNFAIP3, PTEN, ARID1A, CKAP5, SDC1, LZTS1, PSMD9, FOXM1, E2F1, BTG2, CCNA2, CLDN10, NFATC3, RUNX3, CARD10, FOXF2, TRAF7, HDAC8, ATF3, ACTG1, BID, PTK2B, ANK3, HTR1B, BCL10, RXRA, CTNNBIP1, COL5A3, PTK2, SIVA1, FOXP3, SYK, RAB1A, ARID3A, ATG5, HIF1A, SFRP2, PKIA, TRAF6, WNT4, STK40, ERGIC3, TF, LEF1, FGFR1, CRKL, P4HB, CDK2, MCM2, HNRNPD, RORC, IFI27, GPS1, GIT1, FXN, FGF8, TAF10, PLK1, ZNF254, RNASEL, RBBP4, NKX3-1, MRE11, WNK1, SMARCD1, PPP2R1B, BTG1, MTOR, ATG4B, ELN, HOMEZ, DVL1, IL13, ZBTB11, RAD21, TNFRSF10B, SRC, TNFRSF12A, XPA, PRKCH, STAT5A, NAIP, METTL3, PEA15, RAB12, DUSP10, HIF3A, POU4F2, ENG, ILK, SPHK1, KIF26B, KDM4A, ZNRF3, KREMEN2, BCAR1, CA2, MAP4K4, HPSE, FOXN3, TGFBR1, NID1, DAXX, EIF4A2, ITGB1, WNT3A, EDN1, NOTCH1, BTRC, CBLB, NR4A2, PPM1D, FAS, TTK, VIM, KIT, STAT5B, PRKDC, CASP8, NR1H4, ARPC5, NRAS, RASGRP1, FOS, ANXA1, IL12A, MMP9, AKT1, UHRF1, TREM2, IGF1R, PRKCD, ERBB4, STAT6, SPRED2, UBE2N, BMP2, DAB2, KLB, DMAC2L, PAPPA, FGFR2, FOXC1, RELA, JAZF1, PPARG, ERCC2, PROP1, GRM7, COMMD1, MTDH, SIRT7, NEDD9, MAP2K1, TP53, BMPR2, EP300, ZFP36, REV1, SATB2, BAX, MAP3K14, USP13, AURKB, ITGB3, ATM, HNF4G, PTX3, RPS6KA4, AKT2, TBK1

Column: mmc5.xlsx-TotalGO-Unnamed_204
Caption: Multimedia component 5
Genes (313): PDCD10, TRAF7, MBNL2, TCF7L1, ELMO2, BIRC5, DNMT3A, CCDC88A, AKT3, EED, VAMP2, SUZ12, RAD50, PER1, MTA2, BTRC, RHOC, SRGAP2, MASTL, ATF4, E2F3, MEF2A, GPS1, SH3GL2, TGFB2, RASGRP1, SETDB1, DDAH1, ABL2, YWHAZ, ERBB3, MAP4K4, NOX4, PTPN2, TLR4, HMGB2, LDLR, ZBTB11, CA2, TRIM11, RUNX2, RBL1, AKT2, CXCR2, CLCN3, BTK, GATA3, UBE2N, CDK19, SERPINB5, FSCN1, CCR6, USP13, DVL1, BDNF, COL3A1, DUSP10, NCOA3, FASN, ICAM1, DAPK1, FOXC1, GOLT1A, TRIM68, SOX2, MARCKS, GJA1, PLS1, NUMB, EGF, LEFTY2, PSME3, CDC7, AR, FOXO3, PRKAR1A, MMP1, CTHRC1, VCAN, PDE4B, IRF7, FASTK, NOTCH1, TNFRSF11A, HMGA2, HIF1AN, KRAS, PIM1, YES1, UBE2C, ATAD2, PPIB, HRAS, BBC3, TNIP2, SERPINB9, FLOT1, SRSF1, ABCB11, JAK3, POU4F2, IFNGR1, CTBP1, DR1, CDX2, HDAC1, SIAH1, SMAD7, ACTR2, SRC, ANXA1, HNF4A, NFATC3, APC, FOXO4, IRF9, STAT5B, MALT1, ATP5F1B, CCN2, KIT, JAZF1, PAK1, NOS3, RECK, GPM6B, NR4A3, NR0B1, PTCH1, CCL7, PIK3R1, UBE2A, SNAI2, ACVR1, RNF123, SOCS3, PTGER4, FOXO1, SKI, WNT1, ITGA11, PRKAA1, PIKFYVE, SFRP4, FZD5, TCF21, MUC1, AKT1, L1CAM, RAN, WNK1, EPHA2, PRDX6, ZNF561, FBXW7, RPTOR, ILK, WNT7A, PPM1A, CLOCK, DKK1, SMAD4, TGFBR2, EP300, PRKDC, CCNA2, PMEPA1, ABL1, DAB2, CUL5, PLAG1, PRKACB, IL1B, TLR3, SH3PXD2A, TERF1, CCN1, CCL5, PIK3CA, PRKCB, IL6, POU5F1, JAK1, MCM2, SFPQ, SRCIN1, SOD2, IRAK1, NSD3, SPRED1, APAF1, PCGF2, LHCGR, PRDM1, ERCC2, BCL2L1, HOXA10, AGO4, REST, MECP2, FGA, SOCS1, SHC1, FBN1, TBXT, MAP4K3, HSPA1B, HECW2, LIN28B, FOXQ1, HDAC6, KLF6, MET, RORC, SOCS4, TGFBR1, RPS7, WT1, MDM2, RXRA, MAPK3, CDKN2B, PRMT5, MAP3K1, BCL11A, ANG, CYLD, NR3C2, JARID2, APOA5, NF1, IKBKE, MARF1, NR1H3, PTEN, NEFL, HOXA9, RUNX1, MTHFR, SYK, CSF1, PAX8, PIK3CG, H2AX, PODXL, EEF2K, RARB, ITGA5, COL4A1, AMOT, PITX1, SFRP2, MYCN, DAPK3, DNMT1, GNAI3, KREMEN2, IQGAP1, SPP1, RET, BMP6, IL12RB2, STAT6, RAB5A, MDM4, ROCK1, FEN1, KLF11, TBK1, PLXNC1, BACH1, DUSP2, KDM2B, LASP1, EYA1, EFNA3, ACTB, DRD1, HUWE1, MEOX2, CDKN1A, PAK2, TP73, BCL6, YBX1, SNAI3, IKBKB, ALK, RHO, FBXO31, ATG7, RAD51, SLC34A2, ZNF493, FGFR1, CCNT2, INSIG1, PTK2, ITCH, CD8A, FCGR2B, PRDX3, RASA1, PPARG, ERBB2, ATG16L1, CCNE2, IRS1, PSAP, MYADM, TRPS1, NEO1, CCR1

Column: mmc5.xlsx-TotalGO-Unnamed_205
Caption: Multimedia component 5
Genes (302): LEFTY1, RAC1, GRB2, FSCN1, ANXA1, MGST2, RASSF1, DNMT3B, CDK4, SAP30L, SMAD4, NEDD4L, GAS1, PPIC, BMAL1, NOD2, NOTCH3, ERBB4, ARID4B, SMAD2, WNT1, RAB14, PDGFA, PRKCB, PPARA, RHOA, TLR3, KLF15, AKT2, PRKCD, SMAD1, ID1, HSPA8, FOXP3, ANXA2, TMED7, RORC, SIRT6, CCNE1, ZFP42, ITIH5, IRS1, JUN, IKBKE, RAD23B, CDK1, FURIN, SFRP2, IRF7, MAF, TNFSF13, SKI, APAF1, ZIC3, LIN28A, ROCK1, EIF4G1, TRAF3, COL10A1, EEF2K, NTRK2, PIAS3, FRZB, ERCC2, TP63, NR1H4, COL1A2, TGFBR2, HMGCR, CYLD, ANG, HOMEZ, RPTOR, POSTN, MSH3, PTPN9, AKT3, ITGB3, ETS2, BMPR1A, SPRY2, TRIM71, HPGD, TPM1, IGFBP3, TCEAL1, AXIN2, NR0B1, PROX1, LATS2, ARL6IP5, REL, TCL1A, HK2, TGIF2, RAPGEF2, APP, MMP1, FGFR1, TFAP2A, RB1, RUNX1, WNK1, GPD1, SRF, MEOX2, DAPK3, TP53BP2, AIP, PRDM1, HDAC8, HNF4A, MEF2A, TAF9B, TP73, IL10, RYR3, SYK, SMN1, MEN1, HNRNPU, PRKG1, SP1, SLIT3, CCL7, DICER1, RORA, MAP2K3, ITGA5, PIK3CG, EPAS1, EZH2, FZD7, MEF2C, TF, PPP1CC, RASA1, NFKBIB, CARM1, GPD1L, SDC4, PPP2R1B, ANK2, CTNNB1, CHUK, CCL5, CD276, GREM1, NCOA1, KLF4, CHEK1, MASTL, MET, PPARGC1A, MCM8, PDGFB, NUMB, BIRC5, PTPN2, CD44, CASP8, TCF7L1, KDM5B, P4HB, NFIB, FGF7, PDE4B, SOCS3, GFRA3, TCF3, MAGEA2, SDC1, POU4F2, RRAS2, IGF2BP3, FBXW7, MAP3K7, CD151, MN1, SMC1A, GATA3, GADD45A, SKP2, SYT1, CHRM1, TAF10, FASN, APOA5, ARHGEF2, YES1, BCL2, ITGA11, POMC, DNMT1, FADD, S1PR1, NKD1, HMGB1, IL6R, AKT1, VDAC1, SRC, NFATC3, MRE11, VAMP2, NPAT, HIF1AN, PRKCZ, CAV1, PRDX3, CLTC, TLR2, IFNAR1, PODXL, WT1, CLU, SLC34A2, PIK3CB, LGALS9, SND1, PER1, NPNT, IRS2, MAP3K8, FMR1, TBK1, TIAM1, RHOC, JAZF1, MSI2, PTEN, TGFB2, IL6, NOX4, PRKAR1A, PIM1, SMAD3, SLITRK1, PRKACB, KDR, BCL2L11, HOXA1, IGF2, TFF1, CD40, PRMT5, DERL1, IL25, MAP4K3, MSC, MTUS1, JAK1, ATF4, PIK3CA, OLR1, NFATC2IP, ESR2, ITGB1, WNT3A, DAPK1, MALT1, COPS6, MAPK7, METTL3, BACE1, TET1, CTCF, CALCR, CSF1R, PAX6, ATF6, HDAC9, CYBB, EED, CD1C, TBXT, PIK3CD, PAX8, SDHD, TAF5L, ZNF248, IL1B, KLF6, IRAK1, MYBL1, PRKDC, CDC42, NF1, WNT4, PCBP1, LDLR, ETS1, MPL, SIAH1, RAB18, SLC1A2, PTGS2, MAPK8, TLR4, ITGA6, DDIT4, FOXC1

Column: mmc5.xlsx-TotalGO-Unnamed_206
Caption: Multimedia component 5
Genes (300): SET, SNAI3, SRSF1, ATM, ZBTB11, WNT3A, PAX8, ATG4D, TBXA2R, MAP3K8, STAT5A, BMPR1A, ZNF513, SRCIN1, SNCA, NCOR2, NODAL, PRKAA1, MYADM, KAT2B, OXTR, DEDD, PTCH1, PRKCB, HIF1A, FGFR2, ARHGAP26, TRAF6, GSTP1, PDGFB, TGFA, BRD7, MSI2, LDHA, SLIT3, NEDD4L, GPM6B, GATA3, ZEB2, COL10A1, TERT, HDGF, CXCR4, INHBB, NR4A2, COPS5, ERN1, IGF1, IL13, GPD1L, FZD7, FOXQ1, ANKH, PAK4, CLU, ICAM1, USP13, HLA-G, BIRC5, HPSE, RAD50, MYB, PRKD1, PAK1, PGR, ARID3A, PTPN2, S1PR1, STK4, DNM1L, NR4A3, EPHA5, EPHA2, SFPQ, PDCD10, BMP2, IFT88, NPC1, HOXD8, PICALM, CPEB4, TCF4, ATG9A, MAP4K4, JUN, PIK3CD, KIF26B, GCM1, NFATC3, PRKDC, TRIM11, IL1B, LAMC1, MAP4K3, DNMT1, PLAUR, ZFYVE9, HOXA10, CDH5, DOCK4, FANCA, RUNX2, HNRNPD, CCND2, METTL3, NOD2, FGG, GLI3, IKBKE, CREG1, TRIM68, MAF, SDCBP, FGF7, PPARG, MMP9, SOX7, JAK2, PCK1, MYLIP, GPD1, SOCS4, ETS1, PTK2B, SMAD4, TYMS, GRIA2, PAX3, GJA1, CKB, MAPK3, DICER1, ERBB4, RASAL2, MYBL1, IGF2BP1, PAX6, TNFAIP3, E2F1, STAT6, TRAK1, PSMD9, EGFR, MTAP, CYLD, MEN1, PSMG1, SOCS3, FMR1, DYRK2, RARB, SOCS6, CALCR, TP73, YBX1, PRKCH, WNT4, EED, DDIT4, PKP4, AKT2, USP14, TGIF1, EIF2S1, AMFR, RAPGEF2, NR1H3, CDC25A, PPM1D, NBN, WT1, SLC7A6, KCNH2, S100A8, MTUS1, MET, FXN, IL6, RBL2, DOCK1, MDM2, STAT1, CTCF, YAP1, ARID1A, DPYSL2, ID1, PTP4A3, CDX2, LLGL1, ESRRA, ATG7, RAD21, LEFTY2, IFITM5, CCNA2, TNFSF13, BMF, TFAP2A, EFNA3, MALT1, AR, RFX6, MAP3K7, ZBTB4, ZAP70, LIN28A, HDAC1, PRKCZ, PKNOX1, SOCS1, MASTL, RAB27A, SEMA4D, NFIB, BNIP2, WNT7A, FBXW7, RERE, FOXO4, BID, XRCC5, RORC, CD40, MAP3K5, PPIB, MAPK8, SAP30L, RAD51, TF, SRC, PTPN14, CXCL10, EZH2, VEGFA, TP53INP1, MXD1, CDK1, PHLPP1, DKK1, WNT1, SP1, NUMB, NR0B1, COL4A2, MEIS1, TPM1, ATAD2, MAD2L1, AKT1, RDX, SREBF1, CBL, NKX3-1, KDR, IGF2, ACTG1, CNR1, TNFSF12, EP300, SOD1, CIAPIN1, NR5A2, GFRA3, DPYD, SLC22A3, TLR4, SMAD1, ACTR2, BMP7, PDLIM5, CEMIP2, FUT4, HDAC2, EIF4A2, CREB1, AURKB, PROX1, SPRED1, HIPK3, FOS, JAK3, PODXL, KIT, FOXN3, RNF2, MUC1, CTNNB1, IMPDH2, ASF1B, UBE2C, SYK, NOTCH1, GNAI2, TNF, PTPRF, SETD2, GNA13, PITX1, MAPK9
